Paper: PMC9549010
Gene lists read by software from the paper's tables and supplementary files (Rummagene). Names were converted to human gene symbols, whatever the organism studied; row order is not kept.

Column: DataSheet1.xlsx-S2-Table-S2_Identification_of_173_m6A-related_lncRNAs
Caption: Click here for additional data file
Genes (19): METTL16 FMR1 VIRMA RBMX RBM15 HNRNPA2B1 YTHDC1 METTL3 ZC3H13 FTO IGFBP3 YTHDF2 ALKBH5 YTHDC2 RBM15B IGFBP1 WTAP METTL14 YTHDF3
